Gene lists read by software from the paper's tables and supplementary files (Rummagene). Names were converted to human gene symbols, whatever the organism studied; row order is not kept.

Genes (483): IL21R, NR4A3, PHLDA1, CYTH1, RNASE2, TCL1A, ATP6V1A, HEY1, RDX, AKR7A3, ATP5MG, DYNLL1, ABAT, HRH1, UPP1, RNF125, P2RY14, ERBB3, C1GALT1C1, TRAT1, C5orf15, HSPA4, FGF18, C1orf162, CD209, CLIC2, CDH3, TREML4, CTSG, YBX2, CCL18, CETN3, ASB2, GPR137B, CTBS, IKZF1, TREM2, CRTAM, CPA3, SAMSN1, RGS1, KIR2DS2, CD300LF, CNPY3, DCAF12, CD207, RBMS3, BIRC5, CD69, DAZAP2, ATIC, MICAL3, CD79B, LAMP2, KLRC1, THBD, GIPR, GPX1, GNAI1, CNR1, IARS1, BTN3A2, CCR7, VNN1, CTSD, ISM2, IL3RA, MFAP3L, CBX6, KIR2DL3, IL17C, GZMH, ADAMTS12, BTNL8, CLEC17A, HOXA1, KIRREL3, CCL13, LMNB1, GRB2, RHOA, CLEC9A, IL26, UPK3A, RAB27B, ICAM2, CCL21, TOGARAM2, FZD2, CDC5L, AKT3, CCL5, ADGRE3, MS4A1, IL17RE, CFL1, MYL6B, SLA, EIF3M, BST2, DEPDC5, GEMIN6, SPP1, BTN2A2, HK3, EGR3, RNF141, FST, CHST15, CD37, SDCBP, CSTA, CSF2, C1QC, ELMOD3, HLA-E, CLTB, C1QB, CCL3L3, PIK3IP1, NUCB2, KIR2DS4, ADAM28, IL17F, S100A4, CCL14, RAB1A, IFT80, KIR3DL2, EXO1, GZMA, FABP5, NKG7, PDPN, CEACAM8, FOSL1, CD109, CCR9, BLK, CDA, PTGS2, DNAJC12, CRTC2, CYP27B1, FPR2, RAB38, FES, CSF1, EXOC6, UBD, PHRF1, FZR1, CMA1, PLAU, C5AR2, CSRP2, DAPK2, F11R, CARD8, GBP3, NCR1, ST3GAL6, ZAP70, WNT5B, BCL2L1, NFATC2IP, RALB, GLS2, OFD1, C1orf54, GASK1B, AHSA1, VCAM1, DUSP2, TREM1, PNOC, DUSP6, IGSF6, BACH2, SLC6A4, ITGA9, ACTR3, PROK2, SNURF, PDE6C, RPS7, GPT2, BCL11B, AIM2, CD3G, XPO6, DACH1, PTRH2, BCL2, EIF1, DAB2, FCGR1A, ADAMTS3, CCL20, RTKN2, MICB, IL5RA, LCK, ABCD1, HS3ST1, CYRIA, NPL, SIRPA, AIF1, CD4, DPYD, CDC25C, CREB3L4, KRT23, CD33, ENTPD5, TEX264, SMCO4, MAGED1, MAK, ITIH2, FUCA1, AMPD2, ALOX15, ABCB1, DGKH, ANKRD22, DDX55, LAIR2, KLHL21, HIVEP2, CSF3R, CXCR6, ABTB1, CR2, CSNK2A2, ACADM, HIGD1A, DLC1, MINPP1, AKNA, GATA3, SLAMF9, TMPRSS3, KDM4C, CNR2, LILRB5, TACSTD2, PSAT1, DYRK2, CREB1, MBP, CCT6B, KLHL7, LONRF3, TSLP, SIGLEC5, CENPF, ITK, KRT86, HDGFL2, NOTCH3, ASGR1, PILRA, ILDR1, SPIB, PDE4B, TMBIM6, HNMT, PRC1, FCN1, DLL4, CD302, CRTC3, NME8, TNIP2, KIR2DL1, TNFRSF17, MS4A2, TNFRSF6B, GZMK, CYP27A1, S100A12, ATP5F1A, CAPG, RNASE3, CDC7, IRAG2, ADGRE1, METTL21A, MMP25, EVI5, CRYBB1, SELL, SRA1, FASLG, CD180, CCL26, SLC18A2, AXL, ARL1, ENG, RRP12, CDK5, PLA2G4A, IL17A, LILRA5, TREML1, FOSB, CD38, ITGA2B, IGFBP5, KANK2, CAMTA1, ALDH1A2, OSBPL1A, SLC7A7, DRC2, FTL, PSMC4, CD3D, ACTG1, HDC, LDB3, TMED2, ARHGAP25, IL2RB, CA2, APOBEC3A, ARHGAP15, IL23A, CD19, SLC25A37, IL10RB, PTGDR2, AQP9, MLST8, KIR2DS5, FUT4, DAPK1, HSPB6, LAMC1, GPR65, PKD2L2, KIR3DL1, PQBP1, CD36, CCL1, GRIN1, CD101, CD27, CD1D, CPM, SPCS3, TNFSF14, GNLY, COX7A2L, GMPR, KLRF1, FCRL2, TIMM13, CREB5, KIF11, FABP1, ATP5F1B, HS2ST1, HSPA6, IL17RC, STEAP4, ALDH9A1, CTPS1, ALDH3A2, GPR27, FADD, FRAT2, MPL, MGAM, ESCO2, ASGR2, CXCR1, MAPK7, HLA-DOB, CFP, CLEC1A, ATP6V1B2, CCNA1, OGT, DAXX, IGF1, MPZL1, FCAR, IL32, PNPLA6, SH2D6, BIRC3, CEACAM3, CCL4, IL17RA, DDX17, KLRG1, SLC15A3, CD8A, CCNB1, SEC14L1, KRT80, UBASH3A, C2CD4A, CSE1L, GPRC5C, FSTL1, LAMP3, EMP3, RRAGD, INKA2, MSRB1, FN1, TNFRSF10C, NRP2, IDH3A, KNTC1, ANK1, EIF4A1, DBNL, GNG7, LST1, CXCL1, LCORL, NAA16, CDH2, MARCKSL1, ADRM1, CCL23, ETS1, RPS9, CSF2RA, CASP5, GABARAP, SERTAD2, CLEC4C, NUF2, LGALS1, PORCN, PDIA4, GSTA4, RPS24, ANXA5, ABCA1, RETNLB, BRIP1, RPL37A, GPR183, CAPZA1, FRMD4A, CSTB, DHFR, FFAR2, CTSZ, SIGLEC8, BASP1, CXCR2, INPP5F, HAL, B3GALT2, CDHR1, CD40, CD300LB, MMP15, FPR1, AHCYL1, CNPY4, HLA-DQA2, TNFAIP2, VNN2, FUT5, ACP5, NOS2, GATA2, C2CD4B, HELLS, KIR2DS1, CD3E, CCDC88A, AMT
Column: Table_1.xlsx-Sheet1-Metagene
Caption: The gene lists in immune cells obtained from Charoentong’s research (29) are listed in **Supplementary Table S1**  Click here for additional data file

Genes (554): CD1E, IKZF3, PIM2, SLC6A14, APOL2, C1QTNF1, KLRB1, PTPN7, KCTD12, GLIPR2, C7, GBP5, CD3G, SLC16A3, ZNF683, TREM1, BST2, LMNB1, CD163, UBD, STK17B, FGR, LAIR1, SPI1, ADAM19, IL32, LSP1, BTN3A2, MOXD1, GBP1, SELL, CTLA4, PLBD1, CD79A, CD38, RETN, SAMHD1, CCR1, VDR, CCL8, AIF1, CYTH4, PYCARD, TPSAB1, CD48, BHLHA15, MGLL, GNLY, VAMP5, CORO1A, ODAD3, TCL1A, LY86, FCRLA, RAC2, TREM2, IFI35, ACKR1, SASH3, CPNE5, IVL, ERAP2, BIRC3, ANPEP, MNDA, MS4A6A, C1QL2, ARHGAP30, MYO1G, APOL6, CARD11, PDCD1LG2, CD7, HCST, ITGA4, STAT4, SH2D1A, FGL2, ADRA2A, LGALS2, S1PR4, TGFBI, HLA-DQB1, CTSE, GZMH, LIPA, PSMB10, SPN, IGSF6, FCER1G, FDCSP, HSD17B14, ALOX5, PIGR, ITGB2, TAP2, FCGR3A, SRGN, CLEC2B, MS4A1, C5AR1, RGS10, NUGGC, C1R, TIGIT, MZB1, OSM, CHST1, CCR7, GBP2, GZMB, HLA-DMA, IRF7, PLEKHO1, IDO1, CDC20, CXCL13, RRM2, LGALS9, GZMA, FBP1, SLAMF6, EVI2B, PSMB8, TNFSF13B, IGLL5, JSRP1, C3, PMP22, THRSP, CSTA, IKZF1, IL27RA, SELP, BATF, ANKRD22, RUNX3, CLEC7A, POU2AF1, HLA-DQA2, C1QL4, BCAT1, PLAC8, VAV1, CD3E, FOLR2, KCNJ5, DUSP2, C3AR1, BCL2A1, DDIT4, BCL3, NR2F1, APOBEC3G, RPL39L, ITGAM, RBP5, DOK2, HAPLN3, PLA1A, IFI27L2, ARHGAP9, FUOM, RGS1, SLAMF8, EPSTI1, SNX20, RBP4, CR2, SLCO2B1, STK17A, ALOX5AP, EBI3, HLA-DQA1, FXYD5, SH3BP1, CD27, PALD1, C1QC, PLAU, IFI16, CD300A, PLA2G2D, EVI2A, CD37, SERPING1, CHGB, OLR1, FCGR2A, GLIPR1, LTF, FAM107B, CMTM3, APOL3, CCL3, FGD3, APOL1, SLC1A3, ITGAX, TNFAIP2, IL4I1, TNFRSF1B, CH25H, RASSF5, GAL3ST4, RAB7B, LRRC25, DAPP1, CHIT1, CXCL16, LAT2, EIF4EBP3, IFITM3, CFD, PLAUR, MMP12, CHST11, RELB, CALB2, HSH2D, APOL4, CD247, SIRPG, MCEMP1, CCL5, P2RY6, CCL4, LAMP3, CD8B, EHBP1L1, IER5, MILR1, NCF2, LTB, CD14, VSIG4, RASAL3, SPAG4, IL18, SFTPA2, IL10RA, CXCL11, CCDC69, GPNMB, CD86, ADAM8, SERPINB9, LAP3, RAB32, NKG7, MYO1F, CSF1, SPP1, MS4A4A, IFI27, HLA-DQB2, TRAF1, RARRES1, C1orf162, SKAP1, IFITM1, PDCD1, APBB1IP, UBE2C, SMCO4, P2RY13, SECTM1, LAX1, CTSS, EMP3, CERKL, CD74, HMOX1, RRAD, TNFAIP3, GIMAP2, GM2A, CCL19, PTGDS, CMKLR1, SLC22A3, ADAMDEC1, ACP5, HLA-G, TIPE2, IL33, CXCL9, CLEC4A, PTAFR, DEF6, TYMP, MPEG1, IRAG2, FKBP11, HCK, CD3D, SCD, SLC17A9, ARHGDIB, NPL, IRF1, CD8A, SELPLG, ARID5A, CXCL1, CKLF, IL1B, PTPRC, GZMM, BTK, GPR183, TAGAP, MAN2B1, SLC7A7, CSF2RB, HLA-DPA1, ARHGAP4, RTP4, CD96, HAVCR2, IL2RA, CYP27A1, FCER2, PPP1R18, SOD2, SH3BGRL3, TOP2A, IRF8, PROCR, JAK3, CCL18, CD6, FABP3, TFPI2, S100B, SNX10, SMAP2, TPSB2, PRF1, FTL, COTL1, BTN3A3, TPX2, BTN3A1, CAPG, IL16, EGLN3, MAN1A1, C1QA, ARSA, PNOC, CYBB, SLAMF7, DERL3, CTSZ, SEMA7A, NFAM1, CD83, NUSAP1, ACSL5, LCP1, LCK, FGD2, SUSD3, CYTIP, TMEM176A, UBE2L6, CCL22, LFNG, CD5, LYZ, NCF4, CD1C, TNFRSF14, RNASE6, TNFRSF17, FOXP3, LST1, TAP1, SIGLEC10, CD1B, HLA-DRB1, ISG20, ALDOC, IL7R, NPM2, CASP4, GNAS, CD207, CLEC10A, BATF2, MSR1, MICAL1, CXCR6, GPR34, PNMA6A, VPREB3, AOAH, PPP1R16B, CD79B, LILRB4, FPR3, HNMT, FMNL1, SIRPA, HSD3B7, TBC1D10C, SLC15A3, RASSF2, DDIT3, HK3, LAG3, COXFA4L3, FPR1, FCER1A, TNFSF10, S100A9, MARCKS, ZAP70, TNFRSF13C, FERMT3, B2M, PCED1B, TRIM69, GZMK, C2, CXCR3, CPA3, APOC1, CD2, IL2RB, CTSW, ARL4C, NCKAP1L, TOX, MYBL2, PIM1, CXCL10, HLA-B, PTGES, TLR2, PRKCB, RCSD1, WIPF1, PDZK1IP1, IL2RG, SAMSN1, DOCK2, CCR5, HLA-DRB5, CD4, GPR68, CXCL12, CD53, SAA2, C12orf75, HLA-C, HLA-E, XCL2, INPP5D, GPSM3, UNC13D, PLEK, SAA1, TNFRSF4, PLTP, CD84, STAT1, MARCO, CD300LF, CD1A, FCN1, HCLS1, IRF4, TMEM176B, AKNA, LEF1, PILRA, HLA-F, CCL17, P2RY10, CD52, CD19, CASP1, MAP4K1, CLEC5A, MS4A7, CST7, MSC, LY96, WAS, PIK3CD, MRC1, C16orf54, PLCB2, RHOV, CIITA, TNFRSF18, CCL2, C1QB, CSF1R, ETV7, CCL13, VCAM1, HLA-DOA, HSD11B1, MMP7, DAB2, ITGAL, FABP5, BIN2, CD40, NFKBIE, LAPTM5, HLA-A, GYPC, CXCR4, F13A1, GBP4, AOC1, AKR1B1, OSCAR, LCP2, PTGER4, MMP9, HLA-DOB, GMFG, CCR2, RASGRP1, WNT5B, TRPV2, APOBR, TYROBP, LIMD2, HLA-DMB, SIT1, CCL3L3, TRIB2, HLA-DPB1, S100A8, CFB, CHI3L2, PSMB9, GNA15, PIK3AP1, CD69, AQP3, KLHDC7B, IL6R, NFKBIA, NLRC5, STMN2, ATP2A3, HLA-DRA
Column: Table_3.xlsx-Sheet1-Unnamed_0
Caption: of infiltration of immune cells. All genes in the black module are shown in **Supplementary Table S3**  Click here for additional data file

Paper: PMC8854657
